Source: Rummagene, which extracts columns of genes from supplementary tables. Genes are given as human symbols even where the study used another organism, and not in the table's order.

Genes (50): FLG, SPTAN1, PCLO, FAT3, MACF1, RB1, NEB, DNAH11, LRP2, BIRC6, DNAH5, MUC16, DNAH7, RYR3, KMT2D, ARID1A, STAG2, FAT1, SYNE2, MUC17, RYR2, SYNE1, AKAP9, LRP1B, OBSCN, HMCN1, CDKN1A, XIRP2, PIK3CA, EP300, RYR1, ATM, CUBN, AHNAK, TTN, ERBB2, FAT4, FGFR3, KMT2A, ELF3, ADGRV1, ERBB3, KDM6A, CSMD3, ANK2, CREBBP, ZFHX4, KMT2C, AHNAK2, TP53
Column: 12957_2020_2084_MOESM1_ESM.xlsx-Sheet1-Table_S1_The_top_50_mutated_genes_in_BLCA
Caption: total of 87,624 somatic mutations were identified using Maftools. These variants were comprised of 75,**1**  Additional file 1:Table S1 The top 50 mutated genes in BLCA

Genes (9): RB1, RYR1, TTN, FGFR3, MUC16, KDM6A, BIRC6, SYNE1, TP53
Column: 12957_2020_Article_2084.nxml--A
Caption: exclusivity and co-occurrence of the top 50 mutated genes in BLCA based on cBioPortal [**2**]  Mutual exclusivity and co-occurrence of the top 50 mutated genes in BLCAFGFR3RB1AHNAKADGRV1STAG2BIRC6MUC16

Genes (7): AHNAK, STAG2, ADGRV1, BIRC6, RB1, FGFR3, MUC16
Column: 12957_2020_Article_2084.nxml--B

Paper: PMC7694425
